Paper: PMC6986203
Gene lists read by software from the paper's tables and supplementary files (Rummagene). Names were converted to human gene symbols, whatever the organism studied; row order is not kept.

Column: Data_Sheet_1.docx-0-No_2
Caption: A total of 2024 genes were annotated in the KEGG pathway of F85 (**Supplementary Table S4**)  Number of genes in category of KEGG pathway  Click here for additional data file
Genes (19): WHR1 F7 ATP5PF F9 H1-0 RLN2 GPANK1 F5 HMX1 F12 PRB3 BAG6 CLIC1 C6orf47 F8 MSH5 HSPB8 F10 F11
